Source: Rummagene, which extracts columns of genes from supplementary tables. Genes are given as human symbols even where the study used another organism, and not in the table's order.

Genes (35): ACKR3 ANO7 ATRX BAP1 CD274 CDKN2A CDKN2B CREBBP CYSLTR2 D2HGDH DNAH12 FAT1 FHIT HDAC4 INPP5D IRS1 JAK2 KDM4C MLLT3 MST1 MST1R MTAP MYT1L NUMBL PARP3 PASK PBRM1 PDCD1 PSIP1 RB1 RHOA RYR1 SNED1 TP53 WWOX
Column: jciinsight-11-192686-s120.pdf-0-Unnamed_0

Paper: PMC13502177
